Paper: PMC11471619 (part 4 of 5)
Gene lists read by software from the paper's tables and supplementary files (Rummagene). Names were converted to human gene symbols, whatever the organism studied; row order is not kept.

Column: 41587_2023_2030_MOESM3_ESM.xlsx-Supp_Data_5__YnPal_KO-Unnamed_67
Genes (1422): AARS1, AASDHPPT, ABCD3, ABCE1, ABCF1, ABCF2, ACAA1, ACAA2, ACACA, ACAD9, ACADM, ACAT1, ACIN1, ACLY, ACO2, ACOT7, ACP1, ACSL3, ACTB, ACTN1, ACTN4, ACTR1A, ACTR2, ACTR3, ADAR, ADH5, ADK, ADRM1, ADSL, ADSS2, AFG3L2, AGK, AGL, AGPS, AHCY, AHNAK, AHSA1, AIFM1, AIMP1, AK1, AK2, AKAP12, AKR1A1, AKR1B1, AKR7A2, ALDH18A1, ALDH1B1, ALDH1L2, ALDH2, ALDH7A1, ALDH9A1, ALDOA, AMOT, ANP32A, ANP32B, ANP32E, ANXA11, ANXA5, ANXA6, ANXA7, AP1AR, AP1B1, AP1G1, AP2A1, AP2A2, AP2B1, AP2M1, AP3B1, AP3D1, APEX1, API5, APMAP, APRT, ARCN1, ARF4, ARF6, ARHGDIA, ARL13B, ARL15, ARL3, ARPC2, ARPC3, ASNS, ASS1, ATAD3A, ATG3, ATIC, ATP11B, ATP1A1, ATP2A2, ATP2B1, ATP5F1A, ATP5F1B, ATP5F1C, ATP5PB, ATP5PD, ATP5PO, ATP6V0A2, ATP6V1A, ATP6V1B2, ATP6V1C1, ATXN10, ATXN2L, AUP1, B4GALT1, B4GAT1, BANF1, BAZ1A, BAZ1B, BCAP31, BCCIP, BCLAF1, BLMH, BLVRA, BMS1, BOP1, BPNT1, BRD2, BRIX1, BROX, BUB3, BYSL, BZW1, BZW2, C11orf98, C1QBP, CA2, CACYBP, CAD, CALD1, CALR, CAND1, CANX, CAP1, CAPN1, CAPN2, CAPRIN1, CAPZA1, CAPZB, CARS1, CAT, CAV1, CBR1, CBS, CBX1, CBX3, CBX5, CCAR2, CCDC47, CCDC6, CCNB1, CCT2, CCT3, CCT4, CCT5, CCT6A, CCT7, CCT8, CD151, CD276, CD46, CD63, CD81, CD9, CD99, CDC123, CDC27, CDC37, CDC42, CDC5L, CDK5, CEBPZ, CERS2, CFAP20, CFL1, CHCHD3, CHD1, CHD4, CHERP, CHORDC1, CISD1, CISD2, CKAP4, CKAP5, CKB, CLASP2, CLCC1, CLGN, CLIC1, CLIC4, CLPB, CLTA, CLTC, CLUH, CMPK1, CMTR1, CNDP2, CNN3, CNOT1, CNOT9, COPA, COPB1, COPB2, COPE, COPG1, COPG2, COPS2, COPS3, COPS4, COPS5, COPZ1, CORO1C, COTL1, COX4I1, COX5B, COXFA4, CPD, CPNE3, CPSF3, CPSF6, CPT2, CRABP2, CRKL, CS, CSDE1, CSE1L, CSNK1A1, CSNK1G3, CSTB, CSTF2, CSTF2T, CSTF3, CTBP2, CTH, CTNNA1, CTNND1, CTPS1, CTR9, CTTN, CUL1, CUL3, CUL4B, CXADR, CYB5B, CYB5R3, CYC1, CYCS, CYFIP1, CYP51A1, CYRIB, DAGLB, DAP3, DARS1, DARS2, DBN1, DBT, DCAF13, DCUN1D5, DDB1, DDX1, DDX10, DDX17, DDX18, DDX20, DDX21, DDX23, DDX24, DDX27, DDX39A, DDX39B, DDX42, DDX46, DDX5, DDX50, DDX52, DDX56, DDX6, DECR1, DEGS1, DEK, DENR, DHX15, DHX30, DHX36, DHX9, DIAPH1, DIMT1, DIS3, DKC1, DLAT, DLD, DLST, DNAJA1, DNAJA2, DNAJB1, DNAJC2, DNAJC5, DNAJC7, DNAJC9, DNM1L, DNM2, DNMT1, DPYSL3, DRG1, DRG2, DSC1, DSC2, DSG1, DSG2, DSP, DSTN, DTYMK, DUT, DYNC1H1, DYNC1I2, DYNC1LI1, DYNLL1, EBAG9, EBNA1BP2, ECE1, ECH1, ECHS1, EDC4, EEF1A2, EEF1B2, EEF1D, EEF1G, EEF2, EFR3A, EFTUD2, EIF2A, EIF2AK2, EIF2B1, EIF2B3, EIF2S1, EIF2S2, EIF3A, EIF3B, EIF3D, EIF3E, EIF3F, EIF3G, EIF3H, EIF3I, EIF3J, EIF3K, EIF3L, EIF3M, EIF4A1, EIF4A3, EIF4B, EIF4E, EIF4G1, EIF4G2, EIF4H, EIF5, EIF5B, ELAC2, ELAVL1, ELOB, ELOC, ELP1, EMC1, ENO1, EP400, EPB41L2, EPB41L3, EPHX1, EPRS1, EPS15L1, ERGIC2, ERGIC3, ERH, ERLIN2, ERP29, ERP44, ESD, ESYT1, ETF1, ETFA, ETFB, EWSR1, EXOSC10, EXTL2, EZR, FABP5, FAF2, FAM120A, FANCD2, FANCI, FARSA, FARSB, FASN, FASTKD4, FAU, FBL, FDPS, FEN1, FERMT2, FH, FHL1, FIS1, FKBP10, FKBP1A, FKBP3, FKBP4, FLII, FLNA, FLNB, FLNC, FLOT1, FLOT2, FMR1, FSCN1, FTSJ3, FUBP1, FUBP3, FUS, G3BP1, G3BP2, GABARAPL2, GALNT1, GALNT2, GANAB, GAPDH, GAPVD1, GAR1, GART, GATD3, GCN1, GDI1, GDI2, GEMIN5, GFM1, GFPT1, GGCT, GGH, GHITM, GIGYF2, GINS3, GLCE, GLG1, GLMN, GLO1, GLOD4, GLRX3, GLS, GLUL, GMFB, GMPS, GNA11, GNA13, GNAI2, GNAI3, GNAQ, GNAS, GNB1, GNL2, GNL3, GOLGA7, GOLIM4, GORASP2, GOT1, GOT2, GPATCH4, GPD2, GPI, GPM6A, GPS1, GRB2, GRPEL1, GSPT1, GSR, GSTM2, GSTM3, GSTO1, GSTP1, GTF2F1, GTF2I, GTPBP1, GTPBP4, H1-0, H1-2, H3C15, H4C1, HACD3, HADH, HADHA, HADHB, HARS1, HAT1, HBS1L, HCCS, HCFC1, HDAC1, HDGF, HDGFL2, HDLBP, HEATR1, HELLS, HGS, HIBADH, HIBCH, HK1, HK2, HLA-C, HM13, HMGB2, HMGB3, HMGCS1, HMOX2, HNRNPA0, HNRNPA2B1, HNRNPA3, HNRNPAB, HNRNPC, HNRNPD, HNRNPDL, HNRNPF, HNRNPH1, HNRNPH2, HNRNPH3, HNRNPK, HNRNPL, HNRNPM, HNRNPR, HNRNPU, HNRNPUL1, HP1BP3, HPRT1, HSD17B10, HSD17B12, HSD17B4, HSDL2, HSP90AA1, HSP90AB1, HSP90B1, HSPA4, HSPA4L, HSPA5, HSPA8, HSPA9, HSPB1, HSPD1, HSPE1, HSPH1, HTATSF1, HYOU1, IARS1, IARS2, IDE, IDH1, IDH2, IDH3A, IDH3B, IDI1, IFNGR1, IGF2BP1, IGF2BP3, IGF2R, IK, ILF2, ILF3, IMMT, IMPDH1, IMPDH2, IPO5, IPO7, IPO9, IQGAP1, IRS4, IST1, ISYNA1, ITM2B, ITPA, JAM3, JUP, KARS1, KCTD12, KHDRBS1, KHSRP, KIAA0319L, KIAA2013, KIDINS220, KIF11, KIF2A, KIF5B, KLC1, KLC2, KPNA2, KPNA3, KPNA4, KPNB1, KPRP, KRR1, KTN1, LAMTOR1, LANCL1, LAP3, LARP1, LARP4, LARS1, LAS1L, LBR, LCP1, LDHA, LDHB, LETM1, LIG3, LMBRD1, LMNA, LMNB1, LMNB2, LNPEP, LONP1, LRPPRC, LRRC40, LRRC47, LRRC59, LSM2, LSM6, LSR, LTA4H, LUC7L, LUC7L2, LUC7L3, LYN, MACROH2A1, MACROH2A2, MAGED2, MAN1B1, MAP2K2, MAP4, MAPK1, MAPRE1, MAPRE2, MARCKS, MARCKSL1, MAT2A, MAT2B, MATR3, MCAM, MCCC1, MCM2, MCM3, MCM4, MCM5, MCM6, MCM7, MCMBP, MCTS1, MDC1, MDH1, MDH2, MEPCE, MESD, METAP2, MGME1, MIA3, MIF, MKI67, MLEC, MORF4L2, MPDU1, MPI, MRE11, MRPL1, MRPL11, MRPL15, MRPL20, MRPL34, MRPL44, MRPL46, MRPS2, MRPS23, MRPS27, MRPS35, MRPS9, MRTO4, MSH2, MSH6, MSN, MT-ATP6, MTA1, MTA2, MTAP, MTCH2, MTDH, MTHFD1, MTHFD1L, MTPAP, MTPN, MTREX, MTX2, MYBBP1A, MYH10, MYH9, MYL6, NAA10, NAA15, NAA50, NACA, NAE1, NAMPT, NANS, NAP1L1, NAP1L4, NAPA, NARS1, NASP, NAT10, NAXE, NCAM1, NCAPD2, NCAPG, NCAPH, NCBP1, NCKAP1, NDST1, NDUFA5, NDUFA9, NDUFAF4, NDUFB10, NDUFB3, NDUFB5, NDUFB9, NDUFS1, NDUFS2, NDUFS3, NDUFV1, NELFB, NHLRC2, NIF3L1, NIFK, NIP7, NKAP, NKRF, NLN, NMT1, NNT, NOC2L, NOC3L, NOL11, NOLC1, NONO, NOP14, NOP2, NOP56, NOP58, NOSIP, NPEPPS, NPM1, NRAS, NSA2, NSDHL, NSF, NSUN2, NUCKS1, NUCLEOLIN, NUDC, NUDCD2, NUDT21, NUDT5, NUMA1, NUP107, NUP133, NUP153, NUP155, NUP205, NUP210, NUP214, NUP50, NUP62, NUP85, NUP93, NUP98, NUTF2, NXF1, OAT, OGA, OGDH, OGT, OLA1, OPA1, OSBP, OTUB1, OXSR1, P4HB, PA2G4, PABPC4, PABPN1, PACSIN2, PAFAH1B1, PAFAH1B2, PAICS, PAK2, PALM, PAPOLA, PAPSS1, PARK7, PARP1, PBK, PC, PCBP1, PCBP2, PCCA, PCCB, PCK2, PCMT1, PCNA, PDCD11, PDCD6IP, PDHA1, PDHB, PDIA3, PDIA4, PDIA6, PDLIM1, PDLIM5, PDS5A, PDS5B, PEBP1, PEF1, PEPD, PES1, PFAS, PFDN2, PFDN5, PFKL, PFKM, PFKP, PFN1, PFN2, PGAM5, PGD, PGK1, PGM1, PGM2, PGP, PGRMC1, PGRMC2, PHB1, PHF6, PHGDH, PI4K2A, PI4K2B, PIN1, PIN4, PIP4P1, PITPNB, PITRM1, PKM, PLAA, PLS3, PLSCR1, PMPCA, PMVK, PNN, PNP, PNPT1, PODXL, POLDIP3, POLE3, POLR1B, POLR2A, POLR2B, POP1, POR, PPA1, PPA2, PPAT, PPIA, PPIB, PPIF, PPIH, PPIL4, PPM1G, PPP1CA, PPP1CC, PPP1R10, PPP1R12A, PPP2CA, PPP2R1A, PPP2R1B, PPP2R5D, PPP3R1, PPP4C, PPP5C, PPP6R3, PRDX1, PRDX2, PRDX3, PRDX4, PRDX5, PRDX6, PREP, PRKDC, PRMT1, PRMT5, PRP4K, PRPF19, PRPF3, PRPF38A, PRPF38B, PRPF4, PRPF40A, PRPF6, PRPF8, PRPS1, PRPSAP2, PRRC2C, PSAT1, PSIP1, PSMA1, PSMA2, PSMA3, PSMA4, PSMA5, PSMA6, PSMA7, PSMB1, PSMB3, PSMB5, PSMB7, PSMC1, PSMC2, PSMC3, PSMC4, PSMC5, PSMC6, PSMD1, PSMD10, PSMD11, PSMD12, PSMD13, PSMD2, PSMD3, PSMD4, PSMD6, PSMD8, PSME1, PSME2, PSME3, PSPC1, PTBP1, PTGES3, PTGFRN, PTK7, PTRH2, PUF60, PUM3, PUS1, PWP2, PYCR1, PYCR2, PYGB, PYGL, RAB10, RAB11FIP1, RAB14, RAB5C, RAB7A, RAB8A, RAC1, RACK1, RAD21, RAD23B, RAD50, RALY, RAN, RANBP1, RANBP2, RANGAP1, RAP1B, RAP2A, RAP2B, RAP2C, RARS1, RBBP4, RBBP7, RBM12, RBM14, RBM25, RBM26, RBM27, RBM28, RBM39, RBM8A, RCC1, RCC2, RCL1, RCN1, RDH11, RDX, RECQL, REEP5, RFC1, RFC2, RFC3, RFC4, RFC5, RFX1, RHOA, RHOB, RIF1, RNF20, RNF40, RNH1, RNPEP, RO60, RP2, RPA1, RPA2, RPA3, RPF2, RPL10A, RPL11, RPL12, RPL13, RPL14, RPL15, RPL18, RPL18A, RPL19, RPL21, RPL22, RPL23, RPL23A, RPL24, RPL27, RPL27A, RPL28, RPL29, RPL3, RPL30, RPL31, RPL32, RPL34, RPL35, RPL35A, RPL36, RPL36AL, RPL37A, RPL38, RPL4, RPL5, RPL6, RPL7, RPL7A, RPL7L1, RPL8, RPL9, RPLP1, RPN1, RPN2, RPRD1A, RPS11, RPS12, RPS13, RPS14, RPS15A, RPS16, RPS17, RPS18, RPS19, RPS2, RPS20, RPS21, RPS23, RPS24, RPS25, RPS27, RPS28, RPS3, RPS3A, RPS5, RPS6, RPS6KA3, RPS8, RPS9, RPSA, RRAS2, RRBP1, RRM1, RRP1, RRP12, RRP1B, RRP36, RSL1D1, RTCA, RTCB, RTF2, RTN4, RTRAF, RUVBL1, RUVBL2, S100A11, SACM1L, SAE1, SAFB, SAMM50, SARNP, SBDS, SCAMP1, SCAMP3, SCAMP4, SCARB1, SCARB2, SCD, SCFD1, SCP2, SCRIB, SCYL2, SDHA, SDHB, SEC22B, SEC23A, SEC23IP, SEC31A, SEC61G, SEC62, SEC63, SERBP1, SERINC1, SERINC3, SERPINB6, SERPINH1, SF1, SF3A1, SF3A2, SF3A3, SF3B1, SF3B2, SF3B3, SF3B4, SFPQ, SFXN1, SGTA, SH3GL1, SHMT2, SIN3A, SKP1, SLC12A2, SLC16A1, SLC19A1, SLC1A5, SLC25A1, SLC25A13, SLC25A24, SLC25A3, SLC25A4, SLC25A5, SLC25A6, SLC29A1, SLC30A1, SLC35B2, SLC38A2, SLC39A10, SLC3A2, SLC44A1, SLC7A1, SLC7A5, SLIRP, SLK, SMARCA4, SMARCA5, SMARCC1, SMARCE1, SMC1A, SMC2, SMC3, SMC4, SMNDC1, SMU1, SNAP23, SNCA, SND1, SNRNP200, SNRNP70, SNRPA1, SNRPC, SNRPD1, SNRPD2, SNU13, SNW1, SNX2, SNX5, SNX6, SORD, SORT1, SPCS2, SPCS3, SPOUT1, SPR, SPRYD7, SPTAN1, SPTBN1, SQLE, SRI, SRM, SRP14, SRP54, SRP68, SRP72, SRPK1, SRPRA, SRPRB, SRRM1, SRRM2, SRRT, SRSF1, SRSF11, SRSF3, SRSF4, SRSF5, SRSF6, SRSF7, SRSF9, SSB, SSRP1, STAG2, STARD3NL, STAT1, STAU1, STIP1, STK26, STOM, STRAP, STT3A, STUB1, STX12, STX4, STX6, STX7, STX8, SUB1, SUCLA2, SUCLG1, SUCLG2, SUGT1, SUPT16H, SUPT5H, SURF6, SYMPK, SYNCRIP, SYT1, SYT2, TAF15, TAGLN2, TALDO1, TARS1, TBCA, TBCB, TBCE, TCERG1, TCOF1, TCP1, TECR, TFRC, THOC2, THOC3, THOC5, THRAP3, THYN1, TIMCC, TIMM44, TIMM50, TIPRL, TKT, TLN1, TM9SF3, TM9SF4, TMED10, TMEM115, TMEM168, TMEM184C, TMEM222, TMEM263, TMEM43, TMEM59, TMEM63B, TMPO, TMX1, TMX2, TMX3, TNFRSF10D, TNPO1, TOMM34, TOMM40, TOMM70, TOP1, TOP2A, TOP2B, TPD52L2, TPI1, TPM3, TPR, TPT1, TPX2, TRA2B, TRAP1, TRAPPC3, TRIM25, TRIM28, TRIR, TRMT10C, TRMT1L, TSFM, TSLIG3A, TSLIG3B, TSN, TSPAN3, TSPAN6, TSR1, TST, TTLL12, TTYH3, TUBA1C, TUBB, TUBB2B, TUBB4A, TUBB4B, TUFM, TWF1, TXLNA, TXLNG, TXN, TXNDC17, TXNDC5, TXNL1, TXNRD1, TYMS, U2AF1, U2AF2, U2SURP, UBA1, UBA2, UBA6, UBAP2, UBAP2L, UBE2C, UBE2I, UBE2L3, UBE2M, UBE2V2, UBTF, UCHL1, UCHL3, UCHL5, UCK2, UFM1, UHRF1, UMPS, UPF1, UQCRC1, UQCRC2, UQCRQ, USO1, USP10, USP14, USP39, USP5, USP7, UTP15, UTP18, UTP20, VAMP3, VAMP7, VAPA, VAPB, VARS1, VAT1, VBP1, VCL, VCP, VDAC1, VDAC2, VDAC3, VHL, VIM, VPS26A, VPS35, VRK1, VTA1, WARS1, WDR1, WDR12, WDR3, WDR36, WDR43, WDR5, WDR75, WDR82, XPNPEP1, XPO1, XPO5, XPOT, XRCC1, XRCC5, XRCC6, XRN2, YARS1, YARS2, YBX1, YLPM1, YTHDF2, YWHAB, YWHAE, YWHAG, YWHAH, YWHAQ, YWHAZ, ZC3H11A, ZC3H15, ZC3H4, ZC3HAV1, ZFR, ZMPSTE24, ZNF207, ZNF512, ZRANB2, ZYX

Column: 41587_2023_2030_MOESM3_ESM.xlsx-Supp_Data_6__D7_OBH_summary-Comments
Genes (72): ABHD17B, AGPAT3, ARL1, BET1L, C8orf88, CD320, CDIP1, CERS2, CISD2, DERL1, DIABLO, DNM1L, EBAG9, EI24, FAM177A1, FKBP8, GDPD1, GJA1, HINT3, HMOX2, HSDL1, LAPTM4A, MBLAC2, MBOAT7, NDC1, NDFIP1, NDUFA8, NDUFB7, NDUFS6, NFXL1, NUDT11, OSTC, PLSCR1, PMAIP1, PRAF2, PTPN1, RABAC1, RCE1, RER1, RFT1, RHBDD2, RPS24, SCAMP2, SCAMP4, SEC22B, SEC61G, SERINC1, SLC6A15, SLC7A1, SLC7A2, SMARCC1, SNRPF, SPART, STX5, SURF4, SYNGR2, TFAM, TIMM8B, TMCO1, TMED2, TMEM115, TMEM161A, TMEM168, TMEM201, TMEM230, TMEM33, TMEM59, UBAC2, VDAC2, VKORC1L1, VMP1, ZDHHC15

Column: 41587_2023_2030_MOESM3_ESM.xlsx-Supp_Data_6__D7_OBH_summary-Unnamed_9; 41587_2023_2030_MOESM3_ESM.xlsx-Supp_Data_6__D7_OBH_summary-Unnamed_60
Genes (1025): AAAS, AARS1, ABCD3, ABCE1, ABCF1, ABCF2, ABHD17B, ACAA1, ACAA2, ACADM, ACAT1, ACIN1, ACLY, ACO2, ACOT8, ACOX1, ACSL3, ACSL4, ACTG1, ACTN1, ACTN4, ACTR1A, ADAR, ADD1, ADRM1, ADSL, ADSS2, AGK, AGL, AGPAT1, AGPAT3, AGPS, AGTRAP, AHCY, AHSA1, AIFM1, AIMP1, AIMP2, AKAP12, AKR1B1, ALDH18A1, ALDH1B1, ALDH2, ALDH7A1, ALDH9A1, ALDOA, ALDOC, ALG1, ALG5, AMOT, ANGEL1, ANXA5, ANXA6, AP1B1, AP1G1, AP2A2, AP2B1, AP3D1, APEX1, APH1A, API5, APRT, ARCN1, ARHGDIA, ARL1, ARL15, ARL6IP5, ARMC1, ASNS, ATIC, ATP1A1, ATP2A2, ATP5F1A, ATP5F1B, ATP5F1C, ATP5MG, ATP5MK, ATP5PD, ATP5PO, ATP6V1A, ATXN2L, AUP1, B4GALT1, B4GALT7, B4GAT1, BANF1, BAZ1B, BCAP31, BCL2L12, BCLAF1, BET1L, BLMH, BMS1, BPNT1, BUB3, BYSL, C1QBP, C8orf88, CA2, CACYBP, CAD, CAND1, CANX, CAP1, CAPRIN1, CARHSP1, CARS1, CBR1, CBS, CBX3, CCAR1, CCAR2, CCDC47, CCT2, CCT3, CCT4, CCT5, CCT6A, CCT7, CCT8, CD320, CD63, CD81, CDC37, CDC5L, CDIP1, CDK4, CERS2, CFL1, CHCHD6, CHD4, CHORDC1, CIAPIN1, CISD1, CISD2, CKAP2, CKAP4, CKAP5, CKB, CLDND1, CLIC1, CLN6, CLPTM1, CLPTM1L, CLTC, CLUH, COMT, COPA, COPB1, COPB2, COPG1, COPS4, COPS6, CORO1C, COX6B1, COX7A2, CPD, CPOX, CPSF1, CS, CSDE1, CSE1L, CSRP2, CSTF2, CSTF3, CTDNEP1, CTNND1, CTPS1, CUL4B, CXADR, CYB5B, CYB5R3, CYCS, CYFIP1, CYSTM1, DAD1, DAGLB, DARS1, DARS2, DAZAP1, DBN1, DCTN4, DDB1, DDOST, DDX1, DDX17, DDX18, DDX20, DDX21, DDX39A, DDX39B, DDX46, DDX5, DDX6, DEGS1, DEK, DENR, DERL1, DESI2, DHCR24, DHCR7, DHX15, DHX30, DHX36, DHX9, DIABLO, DIAPH1, DIS3, DLAT, DLD, DNAJA1, DNAJA2, DNAJC5, DNAJC7, DNM1L, DNM2, DNMT1, DNTTIP2, DSG2, DYNC1H1, DYNC1I2, EBAG9, ECHS1, EDC4, EEF1B2, EEF1D, EEF1G, EEF2, EFTUD2, EI24, EIF2A, EIF2S1, EIF3A, EIF3B, EIF3D, EIF3E, EIF3G, EIF3H, EIF3I, EIF3L, EIF3M, EIF4A1, EIF4A3, EIF4B, EIF4G1, EIF4G2, EIF4H, EIF5, EIF6, ELAC2, ELAVL1, ELP1, EMG1, ENAH, ENO1, EPB41L2, EPRS1, ERG28, ERGIC2, ERH, ERP29, ESD, ESYT1, ESYT2, ETF1, ETFA, ETFB, EWSR1, EXOSC1, EXOSC3, EZR, FAM177A1, FARSB, FASN, FBL, FEN1, FH, FHL1, FHL2, FKBP4, FKBP8, FKRP, FLNA, FLNB, FLOT1, FSCN1, FUBP1, FUBP3, FUS, FXR1, G3BP1, G3BP2, G6PD, GALNT1, GANAB, GAPDH, GAPVD1, GART, GCN1, GDI1, GDI2, GDPD1, GEMIN5, GET3, GFM1, GFPT1, GJA1, GLO1, GLS, GMPS, GNA11, GNA13, GNAS, GNL3, GNPAT, GOLGA7, GOLIM4, GOLT1B, GOT1, GOT2, GPI, GPM6A, GPR180, GPS1, GPX8, GRN, GRSF1, GSR, GSTM2, GSTP1, GTF2F2, GTF2I, GTPBP4, H1-2, H4C1, HACD3, HADHA, HADHB, HARS1, HCFC1, HDAC2, HDLBP, HEATR1, HEATR3, HINT1, HINT3, HK1, HK2, HLA-B, HLA-C, HM13, HMGB1, HMGB2, HMGB3, HMOX2, HNRNPA0, HNRNPA2B1, HNRNPA3, HNRNPAB, HNRNPC, HNRNPD, HNRNPDL, HNRNPF, HNRNPH1, HNRNPH3, HNRNPK, HNRNPL, HNRNPM, HNRNPR, HNRNPU, HNRNPUL1, HPRT1, HSD17B10, HSD17B12, HSD17B4, HSDL1, HSDL2, HSP90AA1, HSP90B1, HSPA4, HSPA4L, HSPA5, HSPA8, HSPA9, HSPD1, HSPH1, HTATSF1, HYOU1, IARS1, IARS2, ID3, IDH2, IGF2BP1, IGF2R, ILF2, ILF3, IMMT, IMPDH2, IPO4, IPO5, IPO7, IPO9, IQGAP1, IRS4, ITM2B, JAGN1, KARS1, KCTD12, KCTD5, KDELR1, KHDRBS1, KHSRP, KIAA2013, KIF5B, KPNA1, KPNA2, KPNB1, KTN1, LAMTOR1, LAPTM4A, LAPTM4B, LARP1, LARP4, LARS1, LAS1L, LBR, LDHA, LDHB, LIG3, LIMD1, LMAN1, LMAN2, LMAN2L, LMF2, LMNA, LMNB1, LMNB2, LONP1, LRPPRC, LRRC47, LRRC59, LSM6, LSR, LTA4H, LUC7L2, MACROH2A1, MAGT1, MAP4, MAPK1, MAPRE1, MARCKS, MARVELD1, MATR3, MBLAC2, MBOAT7, MCM2, MCM3, MCM4, MCM5, MCM6, MCM7, MDFIC, MDH1, MDH2, MGST3, MIF, MKI67, MLEC, MMADHC, MRPL14, MRPL20, MSH2, MSH6, MT-CO2, MT-ND4, MTCH1, MTCH2, MTDH, MTHFD1, MTHFD1L, MTREX, MYBBP1A, MYG1, MYH10, MYH9, NAA15, NAA25, NAA50, NAMPT, NAP1L1, NAP1L4, NARS1, NASP, NAT10, NAT14, NCAPD2, NCAPG, NCBP1, NDC1, NDFIP1, NDFIP2, NDUFA8, NDUFB7, NDUFS1, NDUFS2, NDUFS6, NEFM, NFXL1, NNT, NOC2L, NOC4L, NOL6, NOLC1, NOMO1, NONO, NOP2, NOP56, NOP58, NPEPPS, NPM1, NSDHL, NSF, NSUN2, NUCLEOLIN, NUDC, NUDT11, NUMA1, NUP107, NUP153, NUP155, NUP188, NUP205, NUP210, NUP93, NXF1, OAT, OCIAD1, OLA1, OSBP, OSTC, OTUB1, P4HB, PA2G4, PABPC1, PABPN1, PAFAH1B1, PAFAH2, PAICS, PARP1, PCBP1, PCBP2, PCMT1, PCNA, PDCD11, PDCD6IP, PDHB, PDIA3, PDIA4, PDIA6, PDLIM7, PDS5A, PEBP1, PELP1, PEPD, PES1, PFAS, PFKL, PFN1, PGAM5, PGD, PGK1, PGM2, PHB1, PHB2, PHF23, PHF5A, PHGDH, PI4K2A, PIP4P1, PITPNB, PITRM1, PKM, PLP2, PLPP6, PLS3, PLSCR1, PMAIP1, PNN, PNP, PNPT1, POLR2J3, POLR3K, POP1, PPA1, PPAT, PPIA, PPIB, PPIH, PPP1CB, PPP2R1A, PPP5C, PRAF2, PRDX1, PRDX2, PRDX3, PRDX4, PRDX5, PRDX6, PREP, PRKCSH, PRKDC, PRMT1, PRMT5, PRPF19, PRPF40A, PRPF6, PRPF8, PRPS2, PRPSAP2, PRRC2A, PRRC2C, PSAT1, PSEN1, PSIP1, PSMA1, PSMA2, PSMA3, PSMA4, PSMA5, PSMA6, PSMA7, PSMB2, PSMB3, PSMB5, PSMB6, PSMC1, PSMC2, PSMC3, PSMC4, PSMC5, PSMD1, PSMD11, PSMD12, PSMD13, PSMD14, PSMD2, PSMD3, PSMD4, PSMD6, PTBP1, PTCD3, PTDSS1, PTGES3, PTPN1, PTRH2, PTTG1IP, PUF60, PVR, PWP2, PYCR1, PYCR2, PYGL, RAB10, RAB7A, RABAC1, RAC1, RACK1, RAD23B, RAD50, RAN, RANBP2, RANGAP1, RARS1, RAVER1, RBBP7, RBM14, RBM22, RBM25, RBM26, RBM28, RBM39, RBM8A, RBX1, RCC1, RCC2, RCE1, RDX, REEP4, REEP5, RER1, RFC3, RFT1, RFX1, RHBDD2, RHOB, RNF185, RNF34, RNF5, RNPEP, RO60, RPA1, RPL10, RPL10A, RPL11, RPL12, RPL13, RPL14, RPL15, RPL18, RPL18A, RPL19, RPL21, RPL22, RPL23, RPL24, RPL27, RPL27A, RPL28, RPL3, RPL30, RPL35A, RPL36, RPL37A, RPL38, RPL4, RPL5, RPL6, RPL7, RPL7A, RPL8, RPL9, RPLP2, RPN1, RPS11, RPS12, RPS13, RPS14, RPS15A, RPS16, RPS17, RPS18, RPS2, RPS20, RPS21, RPS23, RPS24, RPS25, RPS27, RPS27L, RPS28, RPS3, RPS3A, RPS4X, RPS5, RPS6, RPS7, RPS8, RPS9, RPSA, RRAS2, RRM1, RRP12, RSL1D1, RTCB, RTN4, RUVBL1, RUVBL2, SACM1L, SAFB, SARNP, SART3, SCAF8, SCAMP1, SCAMP2, SCAMP3, SCAMP4, SCARB1, SCARB2, SCP2, SDHA, SDHC, SEC22B, SEC31A, SEC61B, SEC61G, SEC63, SELENOI, SERBP1, SERINC1, SF1, SF3A1, SF3B1, SF3B2, SF3B3, SFPQ, SFT2D2, SFT2D3, SFXN1, SHMT2, SLC16A1, SLC19A1, SLC1A5, SLC25A1, SLC25A11, SLC25A13, SLC25A3, SLC25A5, SLC25A6, SLC29A1, SLC30A1, SLC35B2, SLC35E1, SLC38A2, SLC3A2, SLC46A1, SLC5A6, SLC6A15, SLC7A1, SLC7A2, SLC7A5, SLIRP, SLK, SMARCA4, SMARCA5, SMARCC1, SMC1A, SMC2, SMC3, SMC4, SMIM1, SMPD4, SNAP23, SNCA, SND1, SNRNP200, SNRNP70, SNRPA1, SNRPD2, SNRPD3, SNRPE, SNRPF, SNU13, SORD, SPART, SPCS1, SPCS2, SPRY2, SPRYD7, SPTAN1, SPTBN1, SQLE, SRM, SRP68, SRP72, SRPK1, SRPRB, SRRM1, SRRM2, SRRT, SRSF3, SRSF6, SRSF7, SSB, SSRP1, STEAP3, STIP1, STMN3, STOM, STRAP, STT3A, STT3B, STX12, STX5, STX7, SUMO1, SUMO2, SUN1, SUPT16H, SUPT5H, SURF4, SUV39H1, SYNCRIP, SYNGR2, TAGLN2, TALDO1, TARS1, TBCA, TBL3, TCERG1, TCOF1, TCP1, TECR, TFAM, TFRC, THOC2, THRAP3, TIMCC, TIMM13, TIMM8B, TJP1, TKT, TLCD1, TLN1, TMCO1, TMED1, TMED10, TMED2, TMEM11, TMEM115, TMEM161A, TMEM168, TMEM179B, TMEM184B, TMEM184C, TMEM201, TMEM222, TMEM230, TMEM33, TMEM41B, TMEM50A, TMEM50B, TMEM59, TMPO, TMX1, TMX2, TMX4, TNPO1, TNPO3, TOMM70, TOP1, TOP2A, TOP2B, TP53, TPI1, TPM3, TPR, TRA2B, TRAP1, TRAPPC3, TRIAP1, TRIM28, TRIM4, TRIP6, TSPAN14, TSPAN3, TSPAN7, TSR1, TTLL12, TUBB, TUBB4B, TUFM, TXN, TXNDC5, TYSND1, U2AF1, U2AF2, U2SURP, UBA1, UBA2, UBAC2, UBAP2L, UBE2I, UBE2L3, UBTF, UCHL1, UCHL3, UFM1, UMPS, UPF1, UQCR10, UQCRC1, UQCRC2, USO1, USP14, USP5, USP7, USP9X, VAMP4, VAMP7, VAPA, VARS1, VCL, VCP, VDAC1, VDAC2, VDAC3, VIM, VKORC1, VKORC1L1, VMP1, VPS35, WARS1, WDR1, WDR12, WDR3, WDR36, WDR43, WDR77, XPO1, XPO5, XPOT, XRCC5, XRCC6, XRN2, XXYLT1, YARS1, YIF1A, YWHAB, YWHAE, YWHAG, YWHAH, YWHAQ, YWHAZ, ZC3H11A, ZC3HAV1, ZDHHC15, ZDHHC20, ZDHHC3, ZDHHC7, ZFAND5, ZFPL1, ZFR, ZFYVE1, ZW10, ZYX

Column: 41587_2023_2030_MOESM3_ESM.xlsx-Supp_Data_7__D15_OBH_summary-Comments
Genes (146): ABCD1, ABCD3, ADAM10, AGPAT1, AGTRAP, ALG5, ALG6, ANGEL1, ANTXR2, ARL6IP6, ATL3, ATP2A2, ATP6AP1, AUP1, B4GAT1, BCAP31, BET1L, C18orf32, CBR1, CD151, CD47, CD63, CD81, CD9, CDKAL1, CKAP4, CLDN3, CLN3, COMT, CTDNEP1, CXADR, CYB5B, DHRS7B, DNAJC1, ERGIC1, ERGIC2, ERGIC3, GOLGA7, GOLIM4, GPRC5A, GPX8, H3-7, HLA-A, HMOX2, IKBIP, JAM3, KDELR1, LANCL1, LMAN2, LMF2, M6PR, MAGT1, MANBAL, MICAL2, MICB, MREG, MSMO1, MTDH, MYADM, NDFIP2, NDUFB4, NEMP1, NUP210, PCNA, PGAM5, POM121, PPP1CA, PSMD12, PTPN1, PTRH2, PVR, RAB18, RANBP1, RHBDD2, RPL19, RPL22, RPL27A, RPL32, RPL35A, RPL37A, RPS16, RRAS, RRAS2, SC5D, SCAMP1, SCAMP2, SCAMP3, SCARB1, SCARB2, SERINC1, SERINC3, SF1, SFT2D2, SFT2D3, SFXN1, SLC16A3, SLC1A5, SLC25A11, SLC29A1, SLC30A1, SLC35B2, SLC35E2B, SLC35F6, SLC38A1, SLC38A2, SLC7A1, SLCO4A1, SNRNP70, SPCS1, SPCS3, SPINT2, SQLE, STIM1, STX10, STX12, STX6, STX7, STX8, SUN1, TAP1, TECR, TFRC, TM4SF1, TM9SF4, TMED1, TMED10, TMEM161A, TMEM167A, TMEM168, TMEM185B, TMEM230, TMEM43, TMEM97, TMT1B, TMUB1, TMX2, TRA2B, VAMP4, VAMP5, VAMP7, VEZT, VKORC1L1, VMP1, XXYLT1, ZDHHC15, ZMPSTE24

Column: 41587_2023_2030_MOESM3_ESM.xlsx-Supp_Data_7__D15_OBH_summary-Unnamed_12; 41587_2023_2030_MOESM3_ESM.xlsx-Supp_Data_7__D15_OBH_summary-Unnamed_61
Genes (567): AARS1, ABCD1, ABCD3, ACAA1, ACAA2, ACAT1, ACLY, ACO2, ACOT8, ACP1, ACTG1, ACTN4, ADAM10, ADSL, AGK, AGPAT1, AGPS, AGTRAP, AHCY, AKR1B1, ALDH18A1, ALDH9A1, ALDOA, ALG5, ALG6, AMOT, ANGEL1, ANXA5, AP1B1, APEX1, APRT, ARG1, ARL15, ARL6IP6, ASNS, ATIC, ATL3, ATP1A1, ATP2A2, ATP5F1A, ATP5F1C, ATP5MK, ATP5PO, ATP6AP1, ATP6AP2, ATXN2L, AUP1, AZGP1, B4GAT1, BANF1, BCAP31, BUB3, C1QBP, CAD, CALML5, CAND1, CANX, CBR1, CCT2, CCT3, CCT4, CCT5, CCT6A, CCT7, CCT8, CD151, CD63, CDC37, CDC5L, CDKAL1, CERS2, CFL1, CKAP4, CKAP5, CKB, CLIC1, CLTC, CMTM6, COMT, COPA, COPB1, COPB2, COPG1, CORO1C, COXFA4, CPNE3, CS, CSE1L, CTDNEP1, CTPS1, CXADR, CYB5B, CYSTM1, DAD1, DARS1, DCD, DDB1, DDX1, DDX17, DDX21, DDX5, DDX6, DEGS1, DERL1, DHCR7, DHRS7B, DHX15, DHX9, DIS3, DLAT, DNAJC1, DRG1, DSC1, DSG2, DSP, DYNC1H1, EEF1B2, EEF1G, EEF2, EFTUD2, EI24, EIF2S1, EIF3A, EIF3B, EIF3E, EIF3I, EIF3L, EIF4A1, EIF4A3, EIF4G1, EIF4G2, ELAVL1, EMG1, ENO1, EPHX1, EPRS1, ERGIC1, ERGIC2, ERGIC3, ERP29, ESD, ETFB, EXTL2, EZR, FARSB, FASN, FBL, FHL1, FITM2, FKBP4, FKRP, FLNA, FLNB, FUBP1, GALNT1, GANAB, GAPDH, GART, GCN1, GDI2, GLOD4, GMPS, GNAQ, GNAS, GNPAT, GOLGA7, GOLIM4, GOT1, GOT2, GPI, GPX8, GSTP1, GTF2F2, GTF2I, GTPBP4, H3-7, H4C1, HACD3, HADHA, HADHB, HCFC1, HEATR1, HK1, HMOX2, HNRNPA2B1, HNRNPA3, HNRNPAB, HNRNPC, HNRNPD, HNRNPF, HNRNPH1, HNRNPH3, HNRNPK, HNRNPL, HNRNPM, HNRNPR, HNRNPU, HPRT1, HSD17B4, HSDL1, HSP90AA1, HSP90AB1, HSP90B1, HSPA4, HSPA4L, HSPA5, HSPA8, HSPA9, HSPD1, HSPH1, IARS1, IARS2, IGF2BP1, IKBIP, ILF2, ILF3, IMPDH2, IPO4, IPO5, IPO7, IQGAP1, IRS4, JUP, KARS1, KDELR1, KHSRP, KIF5B, KPNA2, KPNB1, LAMTOR1, LANCL1, LARS1, LBR, LDHA, LDHB, LMAN2, LMF2, LMNB1, LRPPRC, LRRC59, LTA4H, LUC7L2, MAGT1, MANBAL, MAP4, MATR3, MCM2, MCM3, MCM5, MCM6, MCM7, MDH1, MDH2, MLEC, MSH6, MSMO1, MT-CO2, MT-ND4, MTCH2, MTDH, MTHFD1, MTREX, MYADM, MYBBP1A, MYH10, MYH9, NAA15, NAA50, NAT10, NAT14, NCEH1, NDC1, NDFIP2, NDUFB4, NEMP1, NOC2L, NONO, NOP58, NPEPPS, NPM1, NSF, NSUN2, NUCLEOLIN, NUP205, NUP210, OAT, P4HB, PA2G4, PABPC1, PAICS, PARP1, PCBP1, PCNA, PDCD11, PDCD6IP, PDHA1, PDHB, PDIA3, PDIA6, PES1, PFAS, PFN1, PGAM5, PGD, PGK1, PHB1, PHGDH, PKM, PLS3, PNP, PPA1, PPIA, PPIB, PPP1CC, PPP2R1A, PRAF2, PRDX1, PRDX2, PRDX3, PRDX4, PRDX6, PRKDC, PRMT1, PRMT5, PRPF19, PRPF40A, PRPF6, PRPF8, PSAT1, PSMA1, PSMA4, PSMA6, PSMB1, PSMB5, PSMB6, PSMC2, PSMC6, PSMD1, PSMD11, PSMD2, PSMD3, PTBP1, PTPN1, PTRH2, PYGL, RAB18, RAB5C, RAB7A, RACK1, RAN, RANBP1, RANBP2, RANGAP1, RARS1, RBM14, RCC2, RDH11, REEP4, REEP5, RHBDD2, RPF2, RPL10A, RPL11, RPL12, RPL13, RPL14, RPL15, RPL18, RPL18A, RPL19, RPL22, RPL23, RPL24, RPL27, RPL27A, RPL28, RPL29, RPL3, RPL30, RPL34, RPL35A, RPL36, RPL37A, RPL38, RPL4, RPL5, RPL6, RPL7, RPL7A, RPL8, RPL9, RPN1, RPS11, RPS12, RPS14, RPS15A, RPS16, RPS2, RPS20, RPS23, RPS25, RPS28, RPS3, RPS3A, RPS4X, RPS5, RPS6, RPS7, RPS8, RPS9, RPSA, RRAS2, RTCB, RTN4, RUVBL1, RUVBL2, SAFB, SC5D, SCAMP1, SCAMP2, SCAMP3, SCAMP4, SCARB1, SCARB2, SCP2, SDHB, SEC22B, SEC31A, SEC61B, SERINC1, SF3B1, SF3B3, SFPQ, SFT2D2, SFT2D3, SFXN1, SHMT2, SLC16A1, SLC1A5, SLC25A1, SLC25A11, SLC25A3, SLC25A5, SLC2A1, SLC30A1, SLC35B2, SLC38A1, SLC38A2, SLC3A2, SLC5A6, SLC7A1, SLIRP, SLMAP, SMARCA5, SMC1A, SMC2, SMC4, SNAP23, SND1, SNRNP200, SNRPA1, SNRPD3, SPCS1, SPCS2, SPCS3, SPRYD7, SPTAN1, SPTBN1, SQLE, SRM, SRP14, SRP68, SRRM2, SRRT, SRSF1, SRSF3, SRSF9, SSR4, SSRP1, STIM1, STIP1, STOM, STT3A, STX12, STX7, STX8, SUMO2, SUN1, SUPT16H, SVIP, SYNCRIP, TAGLN2, TALDO1, TARS1, TBL3, TCOF1, TCP1, TECR, TFRC, TKT, TLN1, TM9SF4, TMED1, TMED10, TMEM14C, TMEM161A, TMEM167A, TMEM168, TMEM205, TMEM230, TMEM33, TMEM43, TMEM97, TMT1B, TMUB1, TMX1, TMX2, TMX3, TNPO1, TOP2A, TOP2B, TPI1, TPR, TRA2B, TRAPPC3, TRIM28, TSPAN14, TSPAN3, TSPAN6, TTLL12, TUBB, TUFM, TXN, U2AF2, UBA1, UBA2, UCHL1, UFM1, UPF1, UQCRC1, USO1, USP10, USP5, VAMP4, VAMP7, VARS1, VCL, VCP, VDAC1, VDAC2, VDAC3, VEZT, VIM, VMP1, VPS35, XPO1, XPO5, XRCC5, XRCC6, XXYLT1, YARS1, YWHAE, YWHAG, YWHAZ, ZDHHC15, ZDHHC6, ZMPSTE24
